Source: Rummagene, which extracts columns of genes from supplementary tables. Genes are given as human symbols even where the study used another organism, and not in the table's order.

Genes (14): CCL2 CCL5 CXCL10 IL10 IL13 IL15 IL17A IL2 IL4 IL5 IL6 IL7 IL9 VEGFA
Column: 12886_2021_Article_2106.nxml--Cytokine
Caption: (AH) was collected to detect pathogens by a comprehensive polymerase chain reaction (PCR) test [**1**]  Serum, cerebrospinal fluid and aqueous humor levels of cytokines in the acute phase of Kikuchi-Fujimoto diseasePDGF-BBIL-1βIL-1rαIL-2IL-4IL-5IL-6IL-7IL-8IL-9IL-10IL-12IL-13IL-15IL-17EotaxinbFGFG-CSFGM-CSFIFN-γIP-10MCP-1MIP-1αMIP-1βRANTESTNFαVEGF

Paper: PMC8499551
